Paper: PMC7494730
Source: Rummagene, which extracts columns of genes from supplementary tables. Genes are given as human symbols even where the study used another organism, and not in the table's order.

Column: fcvm-07-00154.nxml--Mutation
Genes (5): RBM20, MYH7, TNNT2, PLN, TTN
